Paper: PMC13549434
Gene lists read by software from the paper's tables and supplementary files (Rummagene). Names were converted to human gene symbols, whatever the organism studied; row order is not kept.

Column: v1.xml-Table_2-Pleiotropic_gene
Genes (5): ZNF276, CLPTM1L, FANCA, VPS9D1, TERT
